Paper: PMC4958965 (part 4 of 6)
Source: Rummagene, which extracts columns of genes from supplementary tables. Genes are given as human symbols even where the study used another organism, and not in the table's order.

Column: srep30281-s10.xls-L40vsF90-TargetGene
Caption: Supplementary Table S9
Genes (1633): A1BG, AAAS, AAMDC, AANAT, AARSD1, ABCA3, ABCA6, ABCB8, ABCB9, ABCF2, ABCG4, ABHD11, ABHD14A, ABL1, ABTB3, ACAA1, ACAD8, ACADS, ACADVL, ACAP1, ACBD5, ACCS, ACKR1, ACKR3, ACO1, ACO2, ACOT13, ACOX1, ACP5, ACTA1, ACTG2, ACTL7B, ACTN3, ACTN4, ACTR3B, ACVRL1, ACY1, ADA, ADAMTS17, ADCK5, ADCY9, ADD2, ADM5, ADPGK, ADPRHL1, ADRA2A, ADRM1, ADSS1, AFG3L2, AGPAT2, AHSA1, AHSP, AIFM1, AIFM2, AIPL1, AJAP1, AJUBA, AK8, AKAP10, AKAP4, AKR1A1, AKT3, ALDH1A3, ALDOA, ALG3, ALG8, ALOX12B, ALS2CL, ALX3, AMER1, ANAPC11, ANAPC15, ANGPTL6, ANKZF1, ANO10, ANXA2, AP1M1, AP2A1, AP2A2, AP2S1, AP3B2, AP4E1, APBA3, APLP1, APOA2, APOA4, APOC2, APRT, APTX, AQP4, AQP7, ARAP3, ARFGAP2, ARHGAP10, ARHGDIA, ARHGDIG, ARHGEF1, ARHGEF17, ARHGEF40, ARID1B, ARL6IP4, ARMC5, ARPC1B, ARR3, ARSA, ARSL, ASB12, ASB13, ASCC2, ASGR2, ASIC2, ASIP, ASPHD1, ASPHD2, ASPSCR1, ATG13, ATG14, ATP13A1, ATP13A2, ATP1B2, ATP2C2, ATP5F1D, ATP5MC1, ATP5MC2, ATP5ME, ATP5PD, ATP6V1F, ATP7A, ATP8B4, ATXN2, ATXN7L2, AURKA, AURKAIP1, AURKC, B3GALT6, B3GLCT, B4GALT7, BAD, BAG5, BAG6, BANF1, BATF, BATF3, BCAN, BCAP31, BCAR1, BCAT2, BCL2L12, BCL7A, BCL7C, BCL9L, BCO1, BCORL1, BDH2, BEST4, BFAR, BGLAP, BIK, BIN3, BIVM, BLK, BLOC1S1, BLVRB, BMP4, BNC1, BOLA2B, BOP1, BORCS5, BORCS8, BPIFA1, BPIFC, BRCA1, BRD8, BRI3, BRI3BP, BRPF1, BRS3, BSCL2, BSG, BTBD2, BUD13, C1QA, C1QC, C1QTNF1, C1QTNF5, C2, CA11, CA4, CACNA1D, CACNB3, CACNG2, CACTIN, CACUL1, CADM3, CALY, CAMK1D, CAMKV, CAPG, CAPZB, CARD11, CARD14, CARHSP1, CARM1, CATSPERQ, CAV3, CAVIN3, CBLC, CBLN3, CBLN4, CBX4, CCDC106, CCDC12, CCDC124, CCDC150, CCDC22, CCDC42, CCDC70, CCDC71, CCDC8, CCDC85B, CCDC86, CCL7, CCND1, CCNO, CCR6, CCS, CCT7, CD247, CD248, CD300A, CD320, CD63, CDC20B, CDC25A, CDC37, CDC42, CDC42EP1, CDCA3, CDCA4, CDH16, CDHR1, CDHR5, CDK6, CDKL2, CDPF1, CDSN, CEBPB, CEL, CELA1, CENPM, CENPT, CEP104, CEP85L, CEP89, CEP95, CERS4, CES2, CFAP263, CFAP45, CFB, CFD, CFL1, CFLAR, CGN, CHAF1A, CHAT, CHCHD10, CHCHD5, CHD3, CHI3L1, CHKA, CHKB, CHMP2A, CHPF2, CHRM4, CHST14, CHST15, CHST8, CIAO2B, CIAO3, CIB4, CIDEC, CIITA, CIMIP4, CINP, CISD3, CKMT1B, CLASRP, CLCF1, CLCN1, CLCN6, CLDN12, CLEC3B, CLEC4G, CLK3, CLPP, CLPS, CLPTM1L, CLRN2, CLSTN2, CLTA, CLTB, CNFN, CNNM4, CNPY4, CNTD1, COBL, COG4, COL12A1, COL18A1, COL23A1, COL27A1, COL4A2, COL4A6, COL5A1, COL7A1, COL8A2, COL9A1, COLGALT1, COMMD1, COMMD5, COMMD7, COPE, COPRS, COPS7A, COPZ2, COQ8B, CORO1A, CORO1B, CORO2B, CORO7, CPA1, CPA4, CPA5, CPNE1, CPNE2, CPNE6, CPNE7, CPNE9, CPT1B, CPZ, CRABP2, CRADD, CRAT, CREB3L2, CRELD2, CROCC, CRTC2, CRYBA4, CRYBB2, CRYBB3, CRYL1, CSF2, CSF2RA, CSK, CSNK1G1, CSRNP1, CST6, CTNNBIP1, CTRC, CTU2, CUL4A, CXCL12, CXCR2, CXCR5, CYP17A1, CYP24A1, CYP2A6, CYP2E1, CYSTM1, CYTH2, D2HGDH, DAPK3, DCAF11, DCAF4, DCAF8, DCDC2B, DCTPP1, DDA1, DDIT3, DDOST, DDX39A, DDX51, DEAF1, DEF6, DEFB119, DET1, DHDH, DHPS, DHRS12, DHRS7B, DHRS7C, DHX33, DHX34, DHX35, DHX58, DIRAS1, DKC1, DKKL1, DLG5, DMAP1, DMRTC2, DMTN, DNAAF1, DNAAF5, DNAH9, DNAI1, DNAI2, DNAJB13, DNAJB5, DNAJC17, DNAJC18, DNAJC3, DNAJC7, DNAL4, DNASE1L1, DNM1, DNMT1, DOCK6, DPAGT1, DPEP1, DPH1, DPYSL5, DRC10, DRC3, DRD2, DRP2, DTX1, DTYMK, DUS1L, DUS2, DUSP23, DUSP9, DYNLT1, DYNLT2, E4F1, ECD, ECEL1, ECHDC3, ECI2, EDARADD, EEF1A2, EEF1AKMT1, EEF1D, EEF2, EFHB, EFHD2, EFNA5, EFNB2, EFR3B, EFTUD2, EGFL7, EHD1, EIF3D, EIF3G, EIF4A3, EIF4EBP1, EIF4G1, ELMO2, ELOF1, ELP5, ELP6, EMC9, EMILIN1, EMILIN2, EML3, ENO1, ENSA, ENTPD6, EPHB2, EPHB4, ERAL1, ERBB4, ERC1, ERI3, ESPN, ESRRA, ESYT1, ETFB, ETFBKMT, ETV2, EVC, EXOC7, EXOSC4, EXTL3, F2RL3, FABP12, FABP3, FABP6, FADS2, FADS3, FADS6, FAH, FAIM2, FAM168B, FAM177B, FAM180B, FAM228A, FAM91A1, FANK1, FARSA, FASTK, FASTKD4, FBL, FBXL6, FBXO2, FBXO24, FBXO6, FBXW2, FCGR1A, FCHO1, FDPS, FER1L6, FES, FGF8, FHL5, FIBP, FIS1, FKBP2, FKBP8, FLAD1, FLT4, FLYWCH2, FMNL1, FN3K, FNDC5, FNDC8, FOXRED2, FPGS, FRMD5, FRS3, FSHB, FURIN, FUS, FXYD1, FXYD3, FXYD4, FZD5, FZR1, G6PD, GABARAP, GABRD, GADD45B, GADD45G, GADD45GIP1, GADL1, GALE, GALNT12, GALT, GAS2L1, GAST, GATA5, GBX2, GCAT, GDF2, GDF5, GEMIN4, GEMIN8, GET3, GFER, GFOD1, GFRA2, GGCX, GGT7, GHRHR, GIGYF1, GIP, GIPC1, GJB4, GKN2, GLB1L, GLI4, GLRA1, GLRA2, GLT6D1, GLYAT, GMPPA, GMPPB, GNA13, GNA15, GNAT3, GNG13, GNG7, GNL1, GPBAR1, GPI, GPR107, GPR132, GPR137, GPR162, GPR61, GPRC5D, GPS1, GPS2, GPX1, GRAMD1A, GRHL2, GRHL3, GRK2, GRK5, GRK6, GRPR, GSG1L, GSN, GSTP1, GSTZ1, GTF2H4, GTF3C5, GTSF1, GUCA1B, GUK1, HAAO, HAGH, HAGHL, HAND1, HAND2, HAS3, HAUS4, HAUS8, HAVCR2, HAX1, HBQ1, HDAC5, HDC, HDLBP, HDX, HECTD3, HELT, HEPACAM, HEPH, HEXD, HHATL, HIF1AN, HIGD1B, HINT2, HK3, HMBS, HMG20B, HMGA1, HOXA6, HOXB1, HOXC6, HPD, HPX, HRC, HSBP1, HSD17B10, HSD17B8, HSF4, HSH2D, HSP90AB1, HSPB1, HTR1A, HTR1B, HTR4, HTRA3, HUS1, HYAL2, ICA1, ICAM1, ICOSLG, IDH3G, IER3, IER5, IER5L, IFI44L, IFI6, IGF2BP1, IGFBP5, IGSF21, IGSF8, IHH, IKBKE, IL15RA, IL16, IL18BP, IL22RA1, IL25, IL2RB, IL3, IL36RN, IL38, ILK, IMPA2, INF2, ING1, INHA, INHBA, INKA1, INO80, INTS10, INTS11, IP6K1, IP6K2, IPO4, IQCF2, IQCF6, IRF1, IRS1, ISY1, ITGA11, ITGA2B, ITGA3, ITGAD, ITGB2, ITGB5, ITGB7, ITIH1, ITLN1, ITPKB, ITPRIP, IYD, JAML, JUNB, KANSL3, KAT6B, KAT8, KATNB1, KAZN, KCNA5, KCNB2, KCND3, KCNF1, KCNIP1, KCNIP2, KCNJ10, KCNJ12, KCNJ5, KCNN1, KCTD16, KCTD18, KCTD7, KDM5C, KHNYN, KIAA0930, KIF1C, KIF9, KIFC1, KLC1, KLF13, KLHDC8B, KLHL21, KLHL25, KLHL42, KLHL6, KLK8, KPRP, KRABD2, KRI1, KRT13, KRT14, KRT38, KRT7, KRT72, KRT80, KRTDAP, KYAT1, L1CAM, LAMA1, LAMB2, LARP6, LBR, LCMT1, LCN2, LCP1, LDB1, LENEP, LGALS2, LGALS3BP, LGALS4, LGALS7, LGALS7B, LGALS9, LGI4, LHB, LHPP, LHX4, LIM2, LIMD2, LIMK2, LIMS2, LIN28A, LINGO2, LIX1, LMAN2L, LMNA, LONP1, LPAR3, LPCAT3, LPIN1, LPL, LPXN, LRCH3, LRP1, LRRC23, LRRC36, LRRC45, LRRC46, LRRC47, LRRC8A, LSP1, LSS, LTB, LTB4R, LY6H, LYNX1, LYPD8, LYPLA2, LYRM4, LYZL1, MAB21L2, MACC1, MAD2L2, MAF1, MAN2C1, MANEAL, MAP2K2, MAP2K3, MAP3K14, MAP3K4, MAP3K6, MAPK1, MAPK13, MAPK8IP2, MAPKAP1, MARK2, MAST1, MAST4, MATCAP1, MBP, MCAT, MCM2, MCM3, MCOLN3, MCRS1, MDFI, MDK, MDM2, MEAF6, MED10, MED11, MED24, MEF2D, MEGF8, MEGF9, MEN1, METTL13, METTL25B, METTL27, MFGE8, MFHAS1, MGAT4B, MGAT5, MGAT5B, MGST3, MICAL1, MICAL2, MICALL1, MIGA2, MKRN1, MKRN2, MLF2, MMP11, MMP15, MMP23B, MOB3A, MOBP, MON1A, MORN3, MORN5, MOSPD3, MPP3, MRGBP, MRGPRF, MROH7, MRPL11, MRPL12, MRPL22, MRPL28, MRPL37, MRPL38, MRPL41, MRPL54, MRPL55, MRPS11, MS4A7, MSTO1, MTERF2, MTMR3, MTUS2, MUC12, MUSTN1, MVB12B, MX1, MX2, MXD3, MXRA7, MYBBP1A, MYBL2, MYBPC2, MYBPH, MYF6, MYH8, MYH9, MYL3, MYL4, MYL6B, MYL7, MYO10, MYO18B, MYO1C, MYO1E, MYOC, MYOZ3, MZB1, NAA38, NAALADL1, NAPA, NASP, NAV2, NBAS, NBEAL2, NCF1, NCF4, NCK2, NCMAP, NCOA3, NCR3, NDST3, NDUFA10, NDUFA11, NDUFA13, NDUFA3, NDUFA7, NDUFA8, NDUFA9, NDUFB7, NDUFS7, NEB, NEDD8, NELFB, NEURL4, NF2, NFE2, NFE2L1, NFRKB, NGEF, NHP2, NIBAN2, NINJ2, NKG7, NLE1, NME3, NMRK2, NOB1, NOC2L, NONO, NOP2, NOP56, NOS1AP, NOTCH1, NPM2, NPR2, NR1H2, NR2F6, NSFL1C, NSMCE3, NSUN7, NT5C, NT5DC2, NTMT2, NTSR2, NUDC, NUDT16L1, NUDT22, NUFIP2, NUMA1, NXF1, NXT1, OAZ3, OCEL1, ODAD3, OGFOD2, OLFM1, ONECUT1, OPN1LW, OPN1SW, OPRL1, OTOS, OTUD7B, OXT, P2RX1, P2RY6, P2RY8, P3H3, PABPC1L2A, PACRG, PACS1, PACSIN3, PADI3, PAIP2B, PAK1IP1, PAK5, PALM2AKAP2, PAM16, PANK4, PARD6A, PARK7, PARS2, PATE1, PC, PCBP3, PCED1A, PCGF1, PCOLCE, PCSK1N, PCYOX1L, PDCD11, PDE1A, PDE4C, PDE6H, PDE9A, PDF, PDGFC, PDGFRB, PDXK, PDZK1IP1, PEBP4, PET100, PEX11A, PFDN5, PFKP, PGBD5, PGC, PGF, PGLYRP1, PGS1, PHACTR2, PHEX, PHF19, PHGDH, PHLDB3, PHYHD1, PIAS1, PICK1, PIDD1, PIEZO1, PIK3R2, PIN1, PIP4K2B, PKIG, PKN1, PLA2G4D, PLAUR, PLBD2, PLCB3, PLCD1, PLCL1, PLD1, PLD3, PLEC, PLEK, PLEKHA8, PLEKHH1, PLEKHH3, PLOD3, PLXNB1, PMEL, PML, PMM2, PODNL1, POLA2, POLB, POLD2, POLR1B, POLR2F, POP5, POR, POU2F1, POU3F2, POU4F3, POU6F1, PPIA, PPOX, PPP1R14A, PPP1R27, PPP1R7, PPP4C, PRAF2, PRCP, PRDX1, PRDX5, PRELID1, PRELP, PREX1, PRKAA2, PRKCA, PRKCD, PRKCG, PRKCSH, PRKCZ, PRKRIP1, PRMT8, PROC, PROCA1, PRODH2, PRORP, PRPF3, PRPF40B, PRPF6, PRR11, PRR7, PRRC2A, PRRC2B, PSENEN, PSMB2, PSMC1, PSMC3, PSMC5, PSMD11, PSMD2, PSME1, PSTPIP1, PTAFR, PTCHD4, PTOV1, PTPA, PTPN6, PTPRCAP, PTPRM, PUF60, PWP2, PXMP4, PYCR3, PYGM, RAB11B, RAB11FIP3, RAB15, RAB25, RAB35, RAB37, RAB38, RAB3A, RAB5C, RAD50, RAD54L2, RALBP1, RALY, RAMP3, RANGAP1, RAPGEF1, RASA4, RASEF, RASGRF1, RBM6, RBP1, RBP5, RDH13, RDX, REEP2, REEP4, REN, RER1, RESP18, RETN, REXO1, REXO2, RFXANK, RHBDF1, RHBDF2, RHBDL1, RHOD, RHPN1, RIC8A, RIMS1, RIMS3, RIMS4, RIPK4, RIPOR1, RNASE2, RNASEH2C, RNF121, RNF135, RNF151, RNF167, RNF183, RNF187, RNF215, RNF220, RNF26, RNF5, RPA2, RPH3AL, RPL10, RPL13, RPL13A, RPL29, RPL30, RPLP0, RPLP1, RPP40, RPRML, RPS26, RPS28, RPS5, RPS8, RPS9, RRBP1, RS1, RSPH10B, RSPH6A, RTKN, RTN2, RUVBL1, RUVBL2, RXFP1, RYR1, S100A1, S100A11, S100A12, S100A4, S100A5, S100A7, S100A8, SAA1, SAMD1, SAMD14, SAMM50, SAPCD1, SAXO4, SBNO2, SBSN, SCAMP4, SCAP, SCGB3A2, SCN2B, SCNM1, SCUBE2, SCYL1, SDC3, SDF2, SDHA, SDHB, SDSL, SEC13, SEC14L1, SEL1L2, SELENBP1, SEMA4A, SEMA4B, SERPINA1, SERPINB11, SERPINB2, SERPINF2, SETD3, SETDB1, SETMAR, SFN, SFSWAP, SFTA2, SFTPB, SGCA, SH2D1B, SH2D5, SH3GLB2, SHB, SHC1, SHC3, SHISA3, SHISA4, SIK3, SIL1, SIPA1, SIVA1, SKIC3, SLA2, SLC13A5, SLC16A5, SLC16A6, SLC17A7, SLC1A6, SLC22A16, SLC24A2, SLC24A4, SLC25A14, SLC25A19, SLC25A2, SLC25A22, SLC25A29, SLC25A34, SLC25A41, SLC26A5, SLC27A3, SLC27A4, SLC27A5, SLC30A3, SLC34A2, SLC35B2, SLC35B3, SLC36A1, SLC38A12, SLC38A6, SLC3A2, SLC4A2, SLC6A13, SLC6A17, SLC6A2, SLC6A8, SLC7A2, SLC9A1, SLURP1, SMAD3, SMARCD1, SMC1B, SMG5, SMG7, SMG9, SMOX, SMPD3, SMPDL3A, SMYD1, SNAI1, SNAPC2, SNCG, SNN, SNRK, SNRNP25, SNRPB, SNRPD2, SNX1, SNX16, SNX19, SNX21, SNX33, SNX8, SOCS3, SOCS7, SORBS1, SOX10, SOX14, SP1, SPAG5, SPAG7, SPATA20, SPATA22, SPATA3, SPI1, SPINK4, SPINK7, SPMAP2, SPNS1, SPP2, SPSB1, SPTA1, SPTLC3, SRA1, SRC, SRI, SRM, SRPK3, SRPRA, SRRM4, SRSF9, SSH3, SSR4, SSTR2, SSTR5, ST3GAL1, ST3GAL2, ST3GAL3, ST6GAL1, ST6GALNAC3, ST6GALNAC4, ST6GALNAC5, ST6GALNAC6, ST8SIA3, STAB2, STAC3, STAM2, STAR, STARD9, STAT5A, STK10, STK11, STK32B, STOML3, STX4, STXBP2, STYXL1, SUFU, SULT2B1, SUMF1, SUPT5H, SUPT6H, SWSAP1, SYCE3, SYN3, SYNE1, SYNE3, SYT12, TADA3, TAF4B, TANGO6, TARBP2, TBC1D13, TBC1D21, TBC1D2B, TBX4, TBXT, TCEA2, TCF21, TCF25, TCF3, TCF7, TCIRG1, TCN1, TCN2, TDRKH, TEAD4, TECR, TECTB, TEKT3, TEKT5, TESK1, TEX12, TEX261, TEX38, TFAP2D, TFCP2L1, TFF1, TFF2, TFIP11, TG, TGM3, THEM5, THOC5, THOP1, THPO, THYN1, TIMD4, TIMM17A, TIMM21, TIMM50, TINAGL1, TK1, TKFC, TLCD1, TLN2, TLX2, TM4SF5, TM9SF4, TMC4, TMC6, TMC8, TMCO4, TMED1, TMEM11, TMEM114, TMEM119, TMEM120A, TMEM132A, TMEM147, TMEM160, TMEM176B, TMEM184B, TMEM205, TMEM208, TMEM219, TMEM229A, TMEM234, TMEM40, TMEM86B, TMEM89, TMEM8B, TMEM9, TMOD4, TMPRSS2, TMUB1, TNFAIP2, TNIP1, TNNC1, TNNI2, TNNI3, TNNT1, TNR, TNXB, TOM1, TOMM40, TP53, TPGS1, TPM2, TPPP, TPPP2, TRAM2, TRAP1, TRAPPC5, TRERF1, TRIM11, TRIM28, TRIM3, TRIO, TRMT2A, TRPC7, TRPV2, TRRAP, TSC2, TSEN34, TSEN54, TSGA13, TSR3, TTC13, TTC3, TTC9, TTI1, TUBA8, TUBB3, TUBB4B, TUBG1, TUBGCP2, TUFM, TULP3, TWIST2, TXLNA, TXNL4A, TYW2, UBA1, UBA7, UBALD2, UBAP2L, UBE2T, UBE3B, UBL4A, UBL5, UBL7, UBN1, UBTD1, UBTF, UCHL1, UGT2A1, ULK1, UNC93B1, UPB1, UPK3A, URB2, USE1, USHBP1, USP11, USP2, USP31, USP36, USP40, USP54, UTF1, UTP14A, UXT, VAMP8, VARS2, VASH1, VDR, VEGFA, VGLL2, VOPP1, VPREB3, VPS11, VPS51, VPS52, VPS8, VSIG2, VSIG4, VTN, VWA1, VWF, WBP1, WBP2, WDFY1, WDR27, WDR45, WDR46, WDR7, WDR77, WDR83, WDR83OS, WDR91, WFDC2, WFDC3, WFIKKN1, WSCD1, WSCD2, WTIP, XAB2, XPC, YBEY, YDJC, YIPF1, YIPF3, YOD1, YPEL2, YWHAE, ZAR1L, ZBED4, ZBTB32, ZBTB40, ZBTB45, ZC2HC1B, ZCWPW1, ZDHHC3, ZFAND2B, ZFP36L1, ZFTRAF1, ZFYVE1, ZFYVE19, ZHX2, ZMAT5, ZMIZ1, ZNF142, ZNF18, ZNF202, ZNF311, ZNF335, ZNF496, ZNF512B, ZNF598, ZNF622, ZNF653, ZNF692, ZNF697, ZNF865, ZNHIT1, ZNHIT3, ZPLD1, ZPR1, ZSWIM8, ZYX

Column: srep30281-s10.xls-L40vsF90-BlastSymbol
Caption: Supplementary Table S9
Genes (1831): A1BG, AAAS, AAMDC, AANAT, AARSD1, ABCA3, ABCA6, ABCB8, ABCB9, ABCF2, ABCG4, ABHD11, ABHD14A, ABL1, ABTB3, ACAA1, ACAD8, ACAD9, ACADS, ACADVL, ACAP1, ACBD5, ACCS, ACKR1, ACKR3, ACO1, ACO2, ACOT13, ACOX1, ACP5, ACR, ACTA1, ACTG2, ACTL7B, ACTN3, ACTN4, ACTR3B, ACVRL1, ACY1, ADA, ADAMTS17, ADCK5, ADCY9, ADD2, ADISSP, ADM5, ADPGK, ADPRHL1, ADRM1, ADSS1, AFG3L2, AGPAT2, AHSA1, AHSP, AIFM2, AIPL1, AJAP1, AJUBA, AK8, AKAP10, AKAP4, AKR1A1, AKR7A3, AKT3, ALDH1A3, ALDOA, ALG3, ALG8, ALOX12B, ALS2CL, ALX3, AMER1, ANAPC11, ANAPC15, ANG, ANGPTL6, ANK3, ANKZF1, ANO10, ANXA2, AP1M1, AP2A1, AP2A2, AP2S1, AP3B2, AP4E1, APBA3, APLP1, APOA2, APOA4, APOC2, APOE, APRT, APTX, AQP4, AQP7, ARAP3, ARFGAP2, ARHGAP10, ARHGDIA, ARHGDIG, ARHGEF1, ARHGEF17, ARHGEF40, ARID1B, ARL6IP4, ARMC5, ARMH1, ARPC1B, ARR3, ARSA, ARSL, ASB12, ASB13, ASCC2, ASGR2, ASIC2, ASIP, ASPHD1, ASPHD2, ASPSCR1, ATG101, ATG13, ATG14, ATP13A1, ATP13A2, ATP1B2, ATP2C2, ATP5F1D, ATP5MC1, ATP5MC2, ATP5ME, ATP5PD, ATP6V1F, ATP7A, ATP8B4, ATXN2, ATXN7L1, ATXN7L2, AURKA, AURKAIP1, AURKC, B3GALT6, B3GLCT, B4GALT7, BAD, BAG5, BAG6, BANF1, BATF, BATF3, BCAN, BCAP31, BCAR1, BCAT2, BCL2L12, BCL7A, BCL7C, BCL9L, BCORL1, BCS1L, BDH2, BEST4, BFAR, BGLAP, BICDL1, BICRA, BIN3, BIVM, BLK, BLOC1S1, BLVRB, BMP4, BNC1, BOLA2, BOP1, BORCS5, BORCS8, BPIFA1, BPIFA2, BPIFC, BRCA1, BRD8, BRI3, BRI3BP, BRK1, BRPF1, BRS3, BSCL2, BSG, BTBD2, BUD13, C10orf90, C11orf91, C16orf78, C16orf89, C19orf18, C19orf44, C19orf47, C1QA, C1QC, C1QTNF1, C1QTNF5, C1orf116, C1orf122, C1orf162, C1orf35, C2, C20orf144, C3, C3orf18, C6orf89, CA11, CA4, CACNA1D, CACNB3, CACNG2, CACTIN, CACUL1, CADM3, CALM2, CALY, CAMK1D, CAMKV, CAMP, CAPG, CAPZB, CARD11, CARD14, CARD19, CARHSP1, CARM1, CATSPERQ, CAV3, CAVIN3, CBLC, CBLN3, CBLN4, CBX4, CCDC106, CCDC12, CCDC124, CCDC150, CCDC181, CCDC22, CCDC42, CCDC70, CCDC71, CCDC8, CCDC85B, CCDC86, CCL3, CCL3L3, CCN1, CCND1, CCNO, CCR6, CCS, CCT7, CD1A, CD247, CD248, CD300A, CD320, CD63, CD80, CDC20B, CDC25A, CDC37, CDC42, CDC42EP1, CDCA3, CDCA4, CDH16, CDHR1, CDHR5, CDK6, CDKL2, CDPF1, CDSN, CEBPB, CEL, CELA1, CENPM, CENPT, CEP104, CEP85L, CEP89, CEP95, CERS4, CES2, CFAP263, CFAP276, CFAP45, CFAP68, CFAP90, CFB, CFD, CFDP1, CFL1, CFLAR, CGN, CHAF1A, CHAT, CHCHD10, CHCHD5, CHD3, CHI3L1, CHKA, CHKB, CHMP2A, CHPF2, CHRM4, CHST14, CHST15, CHST8, CIAO2B, CIAO3, CIB4, CIDEC, CIITA, CIMIP2C, CIMIP4, CINP, CISD3, CKMT1A, CLASRP, CLCF1, CLCN1, CLCN6, CLDN12, CLEC2D, CLEC3B, CLEC4G, CLIC6, CLK3, CLPP, CLPS, CLPTM1L, CLRN2, CLSTN2, CLTA, CLTB, CLUH, CNFN, CNNM4, CNPY4, CNTD1, CNTFR, COBL, COG4, COL12A1, COL18A1, COL23A1, COL27A1, COL4A2, COL4A6, COL5A1, COL7A1, COL8A2, COL9A1, COLGALT1, COMMD1, COMMD5, COMMD7, COPE, COPRS, COPS7A, COPZ2, COQ8B, CORO1A, CORO1B, CORO2B, CORO7-PAM16, COX14, COX4I1, COX4I2, COX6A2, COX6B1, COX7A1, CPA1, CPA4, CPA5, CPNE1, CPNE2, CPNE6, CPNE7, CPNE9, CPT1B, CPZ, CRABP2, CRADD, CRAT, CREB3L2, CRELD2, CROCC, CRTC2, CRYBA4, CRYBB2, CRYBB3, CRYL1, CSF2, CSF2RA, CSK, CSNK1G1, CSRNP1, CST6, CTNNBIP1, CTRC, CTSE, CTU2, CUL4A, CXCL12, CXCR2, CXCR5, CXorf49, CYBA, CYP17A1, CYP24A1, CYP26B1, CYP2A13, CYP2D6, CYP2E1, CYP2F1, CYP2J2, CYP4F2, CYP4F22, CYSTM1, CYTH2, CZIB, D2HGDH, DAPK3, DCAF11, DCAF4, DCAF8, DCDC2B, DCTPP1, DDA1, DDIT3, DDOST, DDT, DDX39A, DDX51, DEAF1, DEF6, DEFB119, DEFB123, DEPP1, DERL2, DET1, DHDH, DHPS, DHRS12, DHRS7B, DHRS7C, DHX33, DHX34, DHX35, DHX58, DIRAS1, DKC1, DKKL1, DLG5, DMAP1, DMKN, DMRTC2, DMTN, DNAAF1, DNAAF5, DNAH9, DNAI1, DNAI2, DNAJB13, DNAJB5, DNAJC17, DNAJC18, DNAJC3, DNAJC7, DNAL4, DNASE1L1, DNM1, DNMT1, DOCK6, DPAGT1, DPEP1, DPH1, DPYSL5, DRC10, DRC3, DRD2, DRP2, DTX1, DTYMK, DUS1L, DUS2, DUSP23, DUSP9, DYNLT1, DYNLT2, E4F1, ECD, ECEL1, ECHDC3, ECHS1, ECI2, ECRG4, EDARADD, EEF1A2, EEF1AKMT1, EEF1D, EEF2, EFHB, EFHD2, EFNA5, EFNB2, EFR3B, EFTUD2, EGFL7, EHD1, EIF3C, EIF3D, EIF3G, EIF4A3, EIF4E2, EIF4EBP1, EIF4G1, ELMO2, ELOF1, ELP5, ELP6, EMC9, EMILIN1, EMILIN2, EML3, ENO3, ENSA, ENTPD6, EOLA1, EPHB2, EPHB4, ERAL1, ERBB4, ERC1, ERI3, ERMARD, ESPN, ESRRA, ESYT1, ETFB, ETFBKMT, ETV2, EVC, EVL, EXOC7, EXOSC4, EXTL3, F2RL3, FAAH, FABP12, FABP3, FABP6, FADS2, FADS3, FADS6, FAH, FAIM2, FAM168B, FAM174C, FAM177B, FAM180B, FAM228B, FAM229A, FAM25C, FAM91A1, FANK1, FARSA, FASTK, FASTKD4, FBL, FBXL6, FBXO2, FBXO24, FBXO6, FBXW2, FCGR1A, FCHO1, FDPS, FER1L6, FES, FFAR2, FGF8, FGFR1, FHL5, FIBP, FIS1, FKBP2, FKBP8, FLAD1, FLT4, FLYWCH2, FMNL2, FN3K, FNDC5, FNDC8, FOLR1, FOXRED2, FPGS, FRMD5, FRS3, FSHB, FURIN, FUS, FUT2, FXYD1, FXYD2, FXYD3, FZD5, FZR1, G6PD, GABARAP, GABRD, GADD45B, GADD45G, GADD45GIP1, GADL1, GALE, GALNT12, GALT, GAMT, GAS2L1, GAST, GATA5, GBX2, GCAT, GDF2, GDF5, GEMIN4, GEMIN7, GEMIN8, GET3, GFER, GFOD1, GFRA2, GGCX, GGT7, GH1, GHRHR, GIGYF1, GIMAP1-GIMAP5, GIP, GIPC1, GJB4, GKN2, GLB1L, GLI4, GLRA1, GLRA2, GLT6D1, GLYAT, GMPPA, GMPPB, GNA13, GNA15, GNAT3, GNB1L, GNG13, GNG7, GNL1, GON7, GPBAR1, GPI, GPR107, GPR132, GPR137, GPR161, GPR162, GPR61, GPRC5D, GPS1, GPS2, GPX1, GRAMD1A, GRHL2, GRHL3, GRK2, GRK5, GRK6, GRPR, GSG1L, GSN, GSTM1, GSTP1, GSTT1, GSTZ1, GSX2, GTF2H4, GTF2IRD2B, GTF3C5, GTSF1, GUCA1B, GUCA2B, GUCY1B1, GUK1, GUSB, GZMB, H1-10, H1-3, H2AC21, H2AJ, H2BC5, H3-3B, H3C10, H3C14, H4C6, HAAO, HAGH, HAGHL, HAND1, HAND2, HAS3, HAUS4, HAUS8, HAVCR2, HAX1, HBA1, HBE1, HBQ1, HDAC5, HDC, HDGFL2, HDLBP, HDX, HECTD3, HELT, HEPACAM, HEPH, HEXD, HHATL, HIF1AN, HIGD1B, HINT2, HK3, HLA-DMA, HLA-DQA1, HMBS, HMG20B, HMGA1, HNRNPA1, HOXA6, HOXB1, HOXC6, HPD, HPX, HRC, HSBP1, HSD17B10, HSD17B8, HSF4, HSH2D, HSP90AB1, HSPB1, HSPE1, HTR1A, HTR1B, HTR4, HTRA3, HUS1, HYAL2, ICA1, ICAM1, ICOSLG, IDH3G, IER3, IER5L, IFI44L, IFI6, IFITM3, IGF2BP1, IGFBP5, IGLL5, IGSF21, IGSF8, IHH, IKBKE, IL15RA, IL16, IL18BP, IL1B, IL22RA1, IL25, IL2RB, IL36RN, IL38, ILK, IMPA2, INF2, ING1, INHBA, INKA1, INO80, INSYN1, INTS10, INTS11, IP6K1, IP6K2, IPO4, IQCF2, IQCF6, IRF1, IRS1, ISG15, ISY1-RAB43, ITGA11, ITGA2B, ITGA3, ITGAD, ITGB2, ITGB7, ITIH1, ITLN2, ITPKB, ITPRIP, IYD, JAML, KANSL3, KAT6B, KAT8, KATNB1, KAZN, KCNA5, KCNB2, KCND3, KCNF1, KCNIP1, KCNIP2, KCNJ1, KCNJ10, KCNJ12, KCNJ5, KCNN1, KCTD16, KCTD18, KCTD7, KDELR1, KDM5C, KHNYN, KIAA0930, KIF1C, KIF9, KIFC1, KLC1, KLF13, KLF2, KLHDC8B, KLHL21, KLHL25, KLHL42, KLHL6, KLK8, KPRP, KRABD2, KRI1, KRT13, KRT17, KRT31, KRT32, KRT37, KRT7, KRT72, KRT80, KRT82, KRT83, KRT86, KRTAP10-3, KRTAP10-7, KRTAP26-1, KRTAP27-1, KRTDAP, KYAT1, L1CAM, LAMA1, LAMB2, LARP6, LBR, LCMT1, LCN2, LCP1, LDB1, LENEP, LGALS2, LGALS3BP, LGALS4, LGALS7B, LGALS8, LGALS9, LGI4, LHB, LHPP, LHX4, LILRA5, LILRB5, LIM2, LIMD2, LIMK2, LIMS2, LIN28A, LINGO2, LIX1, LMAN2L, LMNA, LOC100653049, LONP1, LPAR3, LPCAT3, LPIN1, LPL, LPXN, LRCH3, LRP1, LRRC23, LRRC36, LRRC45, LRRC46, LRRC47, LRRC8A, LSP1, LSS, LTB, LTB4R, LY6H, LYNX1, LYPD8, LYPLA2, LYRM4, LYZL1, MAB21L2, MACC1, MAD2L2, MADCAM1, MAF1, MAGED4B, MAN2C1, MANEAL, MAP2K2, MAP2K3, MAP3K14, MAP3K4, MAP3K6, MAPK1, MAPK11, MAPK13, MAPK8IP2, MAPKAP1, MARK2, MAST1, MAST4, MATCAP1, MAX, MB, MBL2, MBP, MCAT, MCM2, MCM3, MCOLN3, MCRS1, MCTS1, MDFI, MDK, MDM2, MEAF6, MED10, MED11, MED24, MEF2D, MEGF8, MEGF9, MEN1, METTL13, METTL25B, METTL26, METTL27, MFGE8, MFHAS1, MGAT4B, MGAT5, MGAT5B, MGST3, MICAL1, MICAL2, MICALL1, MICOS13, MIGA2, MISP, MKRN1, MKRN2, MLF2, MMP11, MMP15, MMP23B, MOB3A, MOBP, MON1A, MORN3, MORN5, MOSPD3, MPP3, MRGBP, MRGPRF, MROH7, MRPL11, MRPL12, MRPL22, MRPL28, MRPL37, MRPL38, MRPL41, MRPL54, MRPL55, MRPS11, MS4A7, MSTO1, MT2A, MTERF2, MTMR3, MTNAP1, MTRES1, MTUS2, MUC12, MUSTN1, MVB12B, MX1, MX2, MXD3, MXRA7, MYBBP1A, MYBL2, MYBPC2, MYBPH, MYF6, MYH7, MYH8, MYH9, MYL3, MYL4, MYL6B, MYL7, MYL9, MYO10, MYO18B, MYO1C, MYO1E, MYOC, MYOZ3, MZB1, NAA38, NAALADL1, NAPA, NASP, NAV2, NBAS, NBEAL2, NCBP3, NCF1, NCF4, NCK2, NCMAP, NCOA3, NCR3, NDST3, NDUFA10, NDUFA11, NDUFA13, NDUFA3, NDUFA7, NDUFA8, NDUFA9, NDUFB7, NDUFS7, NEB, NEDD8, NELFB, NEURL4, NF2, NFE2, NFE2L1, NFRKB, NGEF, NHP2, NIBAN2, NINJ2, NKG7, NLE1, NME3, NMRK2, NOB1, NOC2L, NONO, NOP2, NOP56, NOS1AP, NOTCH1, NPM2, NPR2, NR1H2, NR2F6, NSFL1C, NSMCE3, NSUN7, NT5C, NT5DC2, NTMT2, NTSR2, NUDC, NUDT14, NUDT16L1, NUDT22, NUFIP2, NUMA1, NXF1, NXT1, OAZ3, OCEL1, ODAD3, ODF2, OGFOD2, OLFM1, ONECUT1, OPN1LW, OPN1SW, OPRL1, OR1M1, OR2A5, OR2AT4, OR4X2, OR51G2, ORM1, OTOS, OTUD7B, OXT, P2RX1, P2RY6, P2RY8, P3H3, PABPC1L2B, PACRG, PACS1, PACSIN3, PADI3, PAEP, PAIP2B, PAK1IP1, PAK5, PALM2AKAP2, PAM16, PANK4, PARD6A, PARK7, PARS2, PATE1, PC, PCBP3, PCED1A, PCGF1, PCOLCE, PCSK1N, PCYOX1L, PDAP1, PDCD11, PDE1A, PDE4C, PDE6H, PDE9A, PDF, PDGFC, PDGFRB, PDLIM7, PDXK, PDZK1IP1, PEBP4, PET100, PEX11A, PFAS, PFDN5, PFKP, PGA3, PGA5, PGBD5, PGC, PGF, PGLYRP1, PGS1, PHACTR2, PHEX, PHF19, PHGDH, PHLDB3, PHYHD1, PIAS1, PICK1, PIDD1, PIERCE1, PIEZO1, PIK3R2, PIN1, PINLYP, PIP4K2B, PKIG, PKN1, PLA2G4D, PLAUR, PLBD2, PLCB3, PLCD1, PLCL1, PLD1, PLD3, PLEC, PLEK, PLEKHA8, PLEKHH1, PLEKHH3, PLOD3, PLXNB1, PMEL, PML, PMM2, PODNL1, POLA2, POLB, POLD2, POLR1B, POLR2F, POP5, POR, POU2F1, POU3F2, POU4F3, POU6F1, PPIA, PPOX, PPP1R14B, PPP1R27, PPP1R7, PPP2R1A, PPP4C, PRAF2, PRCP, PRDX1, PRDX5, PRELID1, PRELP, PREX1, PRG3, PRKAA2, PRKCA, PRKCG, PRKCSH, PRKCZ, PRKRIP1, PRMT8, PROCA1, PRODH2, PRORP, PRPF3, PRPF40B, PRPF6, PRR11, PRR7, PRRC2A, PRRC2B, PRXL2B, PSENEN, PSMB2, PSMC1, PSMC3, PSMC5, PSMD11, PSMD2, PSME1, PSTPIP1, PTCHD4, PTOV1, PTPA, PTPN6, PTPRCAP, PTPRM, PUF60, PWP2, PXDC1, PXMP4, PYCR3, PYGM, RAB11B, RAB11FIP3, RAB15, RAB25, RAB35, RAB37, RAB38, RAB5C, RAD50, RAD54L2, RALBP1, RALY, RAMP3, RANGAP1, RAPGEF1, RARA, RASA4, RASEF, RASGRF1, RBM6, RBP1, RBP5, RCC1L, RDH13, RDX, REEP2, REEP4, REN, RER1, RESP18, RETN, REXO1, REXO2, RFXANK, RHBDF1, RHBDF2, RHOD, RHPN1, RIC8A, RIMS1, RIMS3, RIMS4, RIPK4, RIPOR1, RNASE2, RNASEH2C, RNF121, RNF135, RNF151, RNF167, RNF183, RNF187, RNF215, RNF220, RNF26, RNF5, RPA2, RPH3AL, RPL10, RPL13, RPL13A, RPL22L1, RPL29, RPL30, RPLP0, RPLP1, RPP40, RPRML, RPS11, RPS26, RPS28, RPS29, RPS5, RPS8, RPS9, RRBP1, RS1, RSPH10B, RSPH14, RSPH6A, RTKN, RTL8C, RTN2, RUVBL1, RUVBL2, RXFP1, S100A1, S100A11, S100A12, S100A4, S100A5, S100A7, S100A8, SAA1, SAMD1, SAMD14, SAMM50, SAPCD1, SAXO4, SBNO2, SBSN, SCAMP4, SCAP, SCGB3A2, SCN2B, SCNM1, SCO2, SCUBE2, SCYL1, SDC3, SDF2, SDHA, SDHB, SDSL, SEC13, SEC14L1, SELENBP1, SEMA4A, SEMA4B, SERHL2, SERPINA1, SERPINA12, SERPINA3, SERPINB11, SERPINF2, SETD3, SETDB1, SETMAR, SFN, SFSWAP, SFTPB, SGCA, SH2D1B, SH2D5, SH3GLB2, SHB, SHC1, SHC3, SHISA3, SHISA4, SHLD1, SIK3, SIL1, SIPA1, SIVA1, SKIC3, SLA2, SLC12A4, SLC13A5, SLC16A5, SLC16A6, SLC17A7, SLC19A3, SLC1A6, SLC22A16, SLC24A2, SLC24A4, SLC25A14, SLC25A19, SLC25A2, SLC25A22, SLC25A29, SLC25A34, SLC25A41, SLC26A5, SLC27A3, SLC27A4, SLC27A5, SLC30A3, SLC34A2, SLC35B2, SLC35B3, SLC35E4, SLC35G3, SLC36A1, SLC38A12, SLC38A6, SLC3A2, SLC4A2, SLC6A13, SLC6A17, SLC6A8, SLC7A1, SLC9A1, SLURP1, SMAD3, SMARCD1, SMC1B, SMDT1, SMG5, SMG7, SMG9, SMIM12, SMOX, SMPD3, SMPDL3A, SMYD1, SNAPC2, SNCG, SNN, SNRK, SNRNP25, SNRPB, SNRPD2, SNU13, SNX1, SNX16, SNX19, SNX21, SNX33, SNX8, SOCS3, SOCS7, SORBS1, SOX10, SOX14, SPAG5, SPAG7, SPATA20, SPATA22, SPATA3, SPI1, SPINK4, SPINK7, SPINT2, SPMAP2, SPMIP6, SPNS1, SPP2, SPSB1, SPTA1, SPTLC3, SPX, SRA1, SRC, SRI, SRM, SRPK3, SRPRA, SRRM4, SRSF9, SSH3, SSR4, SSTR2, SSTR5, ST3GAL1, ST3GAL2, ST3GAL3, ST6GAL1, ST6GALNAC3, ST6GALNAC4, ST6GALNAC5, ST6GALNAC6, ST8SIA3, STAB2, STAC3, STAM2, STAR, STARD9, STAT5A, STK10, STK11, STK32B, STOML3, STX4, STXBP2, STYXL1, SUFU, SULT2B1, SUMF1, SUPT5H, SUPT6H, SWSAP1, SYCE3, SYN3, SYNE1, SYNE3, SYT12, TADA3, TAF4B, TANGO2, TANGO6, TARBP2, TARP, TBC1D13, TBC1D21, TBC1D2B, TBX4, TBXT, TCAF1, TCEA2, TCF21, TCF25, TCF7, TCF7L1, TCIRG1, TCN1, TCN2, TDRKH, TDRP, TEAD4, TECR, TECTB, TEKT3, TEKT5, TESK1, TEX12, TEX261, TEX38, TFAP2D, TFCP2L1, TFF1, TFF2, TFIP11, TFPI, TG, TGM3, THEM4, THEM5, THOC5, THOP1, THPO, THYN1, TIE1, TIMD4, TIMM17A, TIMM21, TIMM50, TINAGL1, TK1, TKFC, TLCD1, TLN2, TLX2, TM4SF5, TM7SF2, TM9SF4, TMC4, TMC6, TMC8, TMCO4, TMED1, TMEM11, TMEM114, TMEM119, TMEM120A, TMEM132A, TMEM147, TMEM160, TMEM176B, TMEM184B, TMEM186, TMEM205, TMEM208, TMEM219, TMEM225B, TMEM229A, TMEM234, TMEM258, TMEM40, TMEM86B, TMEM89, TMEM8B, TMEM9, TMOD4, TMPRSS2, TMUB1, TNFAIP2, TNIP1, TNNC1, TNNI2, TNNI3, TNNT1, TNR, TNXB, TOM1, TOMM40, TP53, TPGS1, TPM2, TPPP, TPPP2, TPSB2, TRAM2, TRAP1, TRAPPC5, TRERF1, TRIM11, TRIM28, TRIM3, TRIO, TRMT2A, TRPC7, TRPV2, TRRAP, TSC2, TSEN34, TSEN54, TSGA13, TSR3, TTC13, TTC3, TTC9, TTI1, TTR, TUBA1C, TUBA8, TUBB3, TUBB4B, TUBG1, TUBGCP2, TUFM, TULP3, TWIST2, TXLNA, TXNL4A, TYW2, UACA, UBA52, UBA7, UBALD2, UBAP2L, UBE2I, UBE2T, UBE3B, UBL4A, UBL5, UBL7, UBN1, UBTD1, UBTF, UCHL1, UFSP1, UGT2A1, ULK1, UNC93B1, UPB1, UPK3A, UQCR11, UQCRC1, URB2, USE1, USHBP1, USP11, USP2, USP31, USP36, USP40, USP54, UTF1, UTP14A, UXT, VAMP8, VARS2, VASH1, VEGFA, VGLL2, VPREB3, VPS11, VPS51, VPS52, VPS8, VSIG2, VSIG4, VSIR, VTN, VWA1, VWF, WBP1, WBP2, WDFY1, WDR27, WDR45, WDR46, WDR7, WDR77, WDR83, WDR83OS, WDR91, WFDC2, WFDC3, WFIKKN1, WFIKKN2, WSCD1, WSCD2, WTIP, XAB2, XPC, YBEY, YDJC, YIPF1, YIPF3, YOD1, YPEL2, YWHAE, ZAR1L, ZBED4, ZBTB32, ZBTB40, ZBTB45, ZC2HC1B, ZCWPW1, ZDHHC15, ZDHHC3, ZFAND2B, ZFP36L1, ZFTRAF1, ZFYVE1, ZFYVE19, ZHX2, ZMAT5, ZMIZ1, ZNF133, ZNF142, ZNF18, ZNF202, ZNF311, ZNF335, ZNF436, ZNF474, ZNF496, ZNF511, ZNF512B, ZNF598, ZNF607, ZNF622, ZNF653, ZNF665, ZNF692, ZNF697, ZNF850, ZNF865, ZNHIT1, ZNHIT3, ZPLD1, ZPR1, ZSWIM8, ZYX
